Paper: PMC3672919
Gene lists read by software from the paper's tables and supplementary files (Rummagene). Names were converted to human gene symbols, whatever the organism studied; row order is not kept.

Column: ehp.1206068.s001.pdf-0-a
Caption: Click here for additional data file
Genes (11): DNMT3A, GNMT, BHMT, MTR, MTHFR, CTH, CHDH, DHFR, MTRR, ATIC, ALDH1L1

Column: ehp.1206068.s001.pdf-1-a
Caption: Click here for additional data file
Genes (11): PEMT, SHMT1, CBS, DNMT3B, TYMS, MTHFD1, AS3MT, FOLH1, GART, MTHFS, DNMT1

Column: ehp.1206068.s001.pdf-3-Gene
Caption: Click here for additional data file
Genes (7): PEMT, DNMT3A, MTHFS, SLC19A1, TCN2, AS3MT, ATIC
